Paper: PMC9886283 (part 115 of 238)
Gene lists read by software from the paper's tables and supplementary files (Rummagene). Names were converted to human gene symbols, whatever the organism studied; row order is not kept.

Column: Table1.XLSX-target_module_dn_symbol-Unnamed_71
Caption: Click here for additional data file
Genes (2389): AAAS AACS AARS1 AATF ABCC1 ABCC3 ABCC4 ABCE1 ABCF1 ABHD10 ACADM ACADS ACADVL ACAT2 ACBD4 ACKR1 ACKR3 ACOT7 ACOT9 ACOX2 ACSL3 ACSL4 ACSS3 ACTB ACTL6B ACTR6 ACVR2A ADAM10 ADAM17 ADAMTS1 ADAMTS6 ADAMTSL4 ADCY7 ADH5 ADI1 ADORA1 ADRB1 ADTRP AFDN AFG3L2 AGAP2 AGFG2 AGL AGPAT4 AGPAT5 AGTPBP1 AHCY AHSA1 AK1 AK2 AKAP9 AKR1A1 AKR1B1 AKR1B10 AKR7A2 AKT1 ALAD ALCAM ALDH18A1 ALDH1A1 ALDH1L1 ALDH3B1 ALDH7A1 ALDH8A1 ALDOA ALDOB ALG3 ALG5 ALOX15B ALOX5AP ALOXE3 AMD1 AMMECR1 AMPD2 AMT ANAPC15 ANGEL1 ANGPT2 ANKFY1 ANKMY1 ANP32B ANPEP ANXA2 ANXA4 ANXA5 ANXA6 ANXA7 ANXA9 AOPEP AOX1 AP3B1 AP3S1 AP5M1 APEX1 APOBR APOD APOL1 APOOL APP APRT AQP7 ARC ARF1 ARF6 ARFGAP1 ARFIP2 ARG2 ARHGAP1 ARHGAP10 ARHGAP24 ARHGAP35 ARHGEF5 ARID1A ARID3A ARID4A ARID4B ARID5A ARIH1 ARL1 ARL2 ARL2BP ARL4C ARL6IP4 ARL6IP5 ARMC6 ARNT2 ARPC1A ARPC3 ARPC4 ARPC5 ARPP21 ARSA ASAP2 ASAP3 ASB13 ASB8 ASCC2 ASCC3 ASNS ASNSD1 ASPM ASPN ASRGL1 ATAD2 ATAT1 ATF2 ATF4 ATF5 ATF7IP ATG13 ATG2A ATG4B ATP13A2 ATP1B1 ATP1B3 ATP5F1C ATP5F1E ATP5IF1 ATP5MC1 ATP5MC2 ATP5MC3 ATP5ME ATP5MF ATP6AP2 ATP6V0B ATP6V0D1 ATP6V1D ATR AURKA AURKB AXL AZGP1 B3GNT3 B4GALT7 B4GAT1 BABAM2 BACE2 BACH2 BAD BAG2 BAG3 BAIAP3 BANF1 BASP1 BAX BBOF1 BCAS3 BCKDK BCL7B BCORL1 BECN1 BEGAIN BEST1 BFAR BIN1 BIN3 BIRC5 BLCAP BLM BLMH BLTP2 BLZF1 BMAL2 BMI1 BMP2 BMP4 BMX BNIP3 BOP1 BRCC3 BRD7 BRD8 BRINP2 BRSK2 BSN BTBD2 BTD BTF3 BTG3 BTN2A2 BUB1 BUB1B BUD23 C11orf24 C11orf58 C12orf43 C14orf93 C19orf53 C1QA C1R C1orf216 C1orf50 C2CD3 C2orf42 C3orf52 C5AR1 C5orf15 CA11 CA12 CA9 CAB39 CABIN1 CACNA1C CACNA1G CACNG2 CACNG3 CAD CALB2 CALCOCO1 CALCRL CALU CALY CAMK2G CAMKMT CAMLG CAMSAP2 CAMTA2 CANT1 CAPN10 CAPNS1 CAPZA1 CARD14 CARD9 CARF CARHSP1 CASC3 CASK CASP10 CASP3 CASP5 CASS4 CAST CAT CAV1 CBFB CBS CBX3 CBX5 CBX7 CCDC106 CCDC186 CCDC22 CCDC51 CCDC68 CCDC69 CCDC85B CCN5 CCNA2 CCNB1 CCNB2 CCNC CCND1 CCND3 CCNE2 CCNJL CCNT1 CCR4 CCT4 CCT7 CD151 CD28 CD2AP CD302 CD320 CD40 CD53 CD74 CD81 CD86 CDC123 CDC14B CDC20 CDC25A CDC42 CDC6 CDC7 CDCA3 CDCA4 CDCA8 CDH1 CDH13 CDH2 CDH20 CDH6 CDH8 CDK1 CDK11A CDK2AP1 CDK2AP2 CDK4 CDK5RAP2 CDKL1 CDKN1B CDKN2D CDKN3 CDR2L CEBPA CEBPB CEBPD CEBPZ CEMIP2 CENPB CENPF CENPM CENPU CEP162 CEP164 CEP170 CEP55 CEP85 CERS4 CFAP44 CFB CH25H CHAC1 CHAF1A CHCHD2 CHD1 CHM CHMP4A CHMP7 CHORDC1 CHPT1 CHST1 CHST15 CHSY1 CHTOP CIAPIN1 CIITA CISD1 CIZ1 CKS2 CLCA2 CLCA4 CLCN5 CLCN6 CLDN11 CLDN3 CLDN7 CLEC16A CLEC2D CLGN CLIC1 CLIC2 CLIC4 CLTA CLU CMPK1 CNDP2 CNIH1 CNKSR1 CNKSR2 CNN1 CNN2 CNNM1 CNOT7 CNOT9 CNP CNPPD1 CNR2 CNTN2 COA1 COASY COCH COL3A1 COL4A5 COL8A1 COL8A2 COLGALT1 COPB2 COPG1 COPS4 COPS7B COQ2 CORO1A COX15 COX17 COX6B1 COX7A1 COX7A2 COX7B COX8A CPD CPLANE1 CPNE3 CPNE7 CPQ CPSF1 CPSF4 CPSF6 CPSF7 CRABP2 CREB1 CREBL2 CREM CRK CRLF1 CRLF3 CROCC CRYBG2 CRYZ CRYZL1 CSF1 CSF1R CSK CSNK1A1 CSNK1G1 CSNK2A1 CSRNP2 CSRNP3 CSRP1 CTC1 CTDNEP1 CTDSP2 CTNND1 CTPS1 CTSF CTSH CTSL CUEDC2 CUL4B CUL7 CXCL1 CXCL10 CXCL3 CXCL8 CXCR6 CXXC1 CXXC4 CYB5A CYP26B1 CYP2D6 CYP51A1 CYP7B1 CYRIA CYTIP CZIB DAG1 DAPP1 DARS1 DAZAP1 DAZAP2 DBF4 DBI DBP DBR1 DCK DCLK2 DCTD DCTN2 DCTN3 DCXR DDB2 DDI2 DDO DDOST DDX1 DDX11 DDX3X DDX46 DDX50 DDX54 DDX60 DECR1 DECR2 DEDD DEFB1 DEK DENND1B DENND6B DENR DESI2 DFFA DGCR2 DGCR8 DGKA DHFR DHODH DHX15 DHX40 DHX9 DICER1 DIO2 DIPK1A DLAT DLD DLGAP1 DLGAP5 DLX5 DNA2 DNAAF11 DNAAF5 DNAH17 DNAI4 DNAJA1 DNAJA3 DNAJC1 DNAJC12 DNAJC17 DNAJC24 DNAJC9 DNALI1 DNM1 DNM3 DNMT3A DNMT3B DNPEP DOC2A DOCK5 DOHH DOK5 DOLK DOP1A DPAGT1 DPF1 DPF2 DPM2 DPY19L1 DPYSL2 DPYSL4 DRAM1 DRAP1 DRC4 DRC8 DRG1 DSCC1 DSG2 DSN1 DSTYK DTX3 DUSP1 DUSP12 DUSP14 DUSP3 DUSP4 DUSP6 DUT DYM DYNC1LI1 DYNLRB1 DYNLT1 DYNLT3 DYSF E2F4 E2F5 E4F1 EBLN2 EBNA1BP2 EBP ECD ECHDC1 ECI2 ECM1 ECT2 EDN1 EED EEF1D EFCAB14 EFNB1 EFS EGR2 EGR3 EHMT1 EIF1 EIF2S1 EIF3B EIF3D EIF3F EIF3J EIF4A3 EIF4EBP1 EIF4G2 EIF6 ELAVL4 ELF4 ELF5 ELK1 ELOVL5 ELOVL6 ELP1 ELP4 ELP5 EMC1 EMC3 EMCN EMD EML1 EMP1 EMP2 EMX2 EN1 ENO1 ENOX1 ENTPD7 ENTR1 ENTREP2 ENY2 EOLA2 EPB41L2 EPB41L5 EPHB1 EPHX1 EPN3 EPRS1 ERAP1 ERG28 ERH ERICH1 ERLIN1 ERP29 ESPL1 ETAA1 ETFB ETS2 ETV3 ETV7 EVL EWSR1 EXOC1 EXOSC10 EXOSC2 EXOSC4 EXT1 EYA1 EYA3 EZH1 EZH2 FADS3 FAHD2A FAM114A2 FAM149B1 FAM163A FAM171A1 FAM174C FAM20B FAM50B FASTKD2 FASTKD4 FAT1 FAT4 FAU FBL FBXL18 FBXL7 FBXO2 FBXO21 FBXO46 FBXO5 FBXO7 FBXO9 FCGR2B FDFT1 FEN1 FFAR3 FGF1 FGFR2 FGL2 FGR FHIP2B FHOD3 FKBP11 FKBP1A FKBP1B FKBP3 FKTN FLII FLNB FLT3LG FMO3 FN3KRP FOLR2 FOXA2 FOXC1 FOXI1 FOXJ2 FOXM1 FOXO3 FOXP3 FRG1 FRK FRS3 FRY FSTL1 FTL FUBP1 FUT6 FUT9 FZD3 FZD9 G3BP1 GABPB1 GABRA2 GABRA4 GABRA5 GABRE GABRG3 GABRP GAGE1 GALE GALNT11 GALNT7 GALT GAP43 GARRE1 GATAD2A GATD3 GBX2 GCK GDAP2 GDF15 GEMIN4 GEMIN6 GET1 GFI1 GFOD2 GFPT1 GFUS GGA3 GINS1 GJA1 GJA5 GJC1 GLB1 GLMN GLRB GLRX GLRX3 GLTP GNAI2 GNAI3 GNAQ GNAS GNB2 GNB5 GNG12 GNG13 GNG3 GNPDA1 GOLGA7 GOLPH3 GON4L GOSR2 GPATCH2L GPATCH8 GPC1 GPD1 GPM6A GPN1 GPN3 GPR143 GPR157 GPR162 GPR22 GPR3 GPR63 GPR87 GPRASP3 GPSM2 GPSM3 GPX4 GRB14 GRB2 GRB7 GRIA1 GRIK4 GRIN1 GRSF1 GRWD1 GSK3B GSPT1 GSTA4 GSTO1 GSTP1 GTF3C2 GTPBP8 GUF1 GZMA H2AJ H2AX H2BC11 H2BC12 H3-3B HACD3 HAGH HAL HAPLN2 HARS1 HAT1 HBEGF HCFC2 HDAC2 HDAC5 HDDC2 HDLBP HECA HECTD4 HEG1 HELZ HES2 HIC1 HIF1AN HILPDA HINT1 HIPK2 HIPK3 HLCS HLTF HMG20B HMGB2 HMGCL HMGCS1 HMGXB3 HNRNPA1 HNRNPAB HNRNPDL HNRNPF HNRNPH1 HNRNPK HNRNPUL1 HOMER1 HOXB7 HOXC10 HOXC13 HOXC8 HOXD10 HPN HPRT1 HPS1 HRH3 HROB HSD17B11 HSD17B3 HSD17B7 HSF2 HSPA14 HSPA4 HSPA8 HSPB1 HSPB3 HSPBP1 HSPD1 HSPE1 HUS1 HYAL4 IARS1 IBTK ICAM5 ICMT ICOSLG ID3 IDH3A IDH3B IER2 IER3 IER5 IFIT5 IFNAR1 IFNGR2 IFRD1 IFT140 IFT27 IFT56 IFT88 IGF1R IGF2R IGFBP6 IKZF3 IL10 IL17B IL17RB IL18 IL18RAP IL1R2 IL20RA IL21R IL22RA1 IL36G IL36R IL36RN IL3RA IL7R ILF2 ILK IMP3 IMPDH1 IMPDH2 ING3 ING4 INHBA INPP1 INPP4A INSIG1 INSR INTS1 INTS14 IP6K2 IPO9 IQSEC1 IRF1 IRF6 IRF9 IRX4 ISCU ISOC1 ISOC2 ITGB1 ITGB1BP1 ITGB5 ITM2C ITSN2 IZUMO4 JADE1 JADE2 JAG1 JHY JMJD4 JMJD6 JPT1 JUN JUNB KALRN KANK2 KANK3 KANSL1L KAT5 KAT6A KAT7 KATNB1 KATNIP KBTBD4 KCMF1 KCNA1 KCNAB1 KCNB1 KCNC1 KCNG1 KCNH6 KCNIP2 KCNJ3 KCNJ4 KCNK5 KCNMB2 KCNMB3 KCNN3 KCNN4 KCNQ2 KCNS3 KCTD15 KCTD5 KDELR2 KDELR3 KDM4A KDM5A KDM6A KDR KEAP1 KHDC4 KHDRBS1 KHK KIAA0319 KIAA0586 KIDINS220 KIF14 KIF15 KIF17 KIF20A KIF20B KIF2C KIF3C KIF5A KIFAP3 KL KLC2 KLF13 KLF7 KLF8 KLHDC2 KLHDC8A KLHL20 KLHL29 KLK11 KLK13 KLRB1 KNL1 KPNA4 KPNA6 KRABD4 KREMEN2 KRI1 KRT14 KRT2 KRT23 KRT32 KTN1 LAMA4 LAMB2 LAMC1 LAMC2 LAMC3 LANCL1 LARP4 LASP1 LBP LBR LCAT LDHB LGALS1 LGALS4 LHPP LIF LIFR LIG1 LIN7C LIPG LMAN2 LMNB1 LMNB2 LMTK1 LMTK2 LNPEP LONP1 LPGAT1 LPP LPXN LRBA LRPAP1 LRRC32 LRRFIP2 LRRN2 LSAMP LSM2 LSM3 LSM4 LSM5 LSM8 LSP1 LTBP3 LUC7L2 LY6G6C LY6H LYPLA1 LYRM1 M6PR MACO1 MAG MAGED1 MAGI2 MALL MANF MAP1LC3B MAP2K2 MAP2K4 MAP3K4 MAP3K9 MAP4K4 MAPK10 MAPK6 MAPK7 MAPK8IP2 MAPKAP1 MAPKAPK2 MAPKAPK3 MAPKAPK5 MAPRE3 MARCKS MARCKSL1 MAST1 MAT2A MATCAP2 MAU2 MAVS MBNL1 MBOAT7 MC4R MCAM MCC MCCC1 MCCC2 MCM10 MCM2 MCM3 MCM5 MCM9 MCPH1 MCRS1 MCTP1 MCTS1 MDH1 MDN1 ME3 MEA1 MEAF6 MECP2 MED1 MED16 MED22 MELK MEST METTL4 MFHAS1 MFN1 MGAT1 MGAT3 MGST2 MGST3 MICAL3 MICU2 MIEF1 MIF MIS18A MKKS MKNK2 MLC1 MLEC MLLT11 MLX MLXIP MMADHC MME MMP14 MMP27 MMP28 MMP3 MN1 MNX1 MOB3B MOCS1 MOG MOGS MPC1 MPHOSPH10 MPP2 MRGBP MRM2 MRPL12 MRPL16 MRPL19 MRPL20 MRPL22 MRPL24 MRPL3 MRPL4 MRPL46 MRPL57 MRPS16 MRPS18B MRPS30 MRPS31 MRPS33 MRPS34 MRPS7 MRTO4 MSH3 MSMO1 MSN MSR1 MST1 MT1F MT1X MT2A MTCH2 MTDH MTF2 MTG1 MTHFD2 MTM1 MTMR12 MTMR9 MTNAP1 MTOR MUC5B MUTYH MVP MXD1 MYBPC1 MYBPC3 MYCBP MYCT1 MYH7B MYL5 MYLK3 MYO1E MYO5C MYO6 MYOC MYOF MYOZ2 N4BP2L1 N4BP3 NAA10 NAB2 NACA NAGPA NAP1L4 NAPA NAPG NAT10 NBR1 NCAPD2 NCAPG2 NCAPH NCF4 NCKIPSD NCOR2 NCR3 NCSTN NDC1 NDC80 NDNF NDRG2 NDST3 NDUFA1 NDUFA3 NDUFA8 NDUFAF3 NDUFB11 NDUFS8 NDUFV1 NEB NEDD4L NEK7 NELFCD NEMF NENF NEU1 NFATC2IP NFIC NFKB1 NFKBIL1 NFRKB NGFR NHERF2 NHP2 NIN NIPA2 NIPSNAP1 NIPSNAP2 NIT1 NKX3-1 NLGN3 NLK NLRP3 NME3 NME4 NME7 NMNAT2 NMRK1 NMT2 NNMT NNT NOC3L NOL8 NOLC1 NOP2 NOP56 NOTCH2 NPC2 NPEPL1 NPEPPS NPHP4 NPIPB3 NPL NPM1 NPM3 NPTX2 NR1H3 NR2F2 NR2F6 NRAS NRP1 NSD3 NT5C NT5C2 NT5DC2 NT5E NTM NTSR2 NUAK1 NUCKS1 NUDCD3 NUDT1 NUDT18 NUP155 NUP188 NUP210 NUP43 NUP54 NUP62 NUP85 NUP93 NUP98 NVL NXPH4 NXT1 OAZ1 OAZ2 OCA2 OCRL ODF2 OIP5 OLFML1 OR12D3 ORC2 ORC3 ORC4 ORM1 OS9 OSBPL9 OSGIN1 OSMR OTUB2 OVOL2 OXLD1 OXR1 OXSR1 PA2G4 PABPC4 PACS2 PADI2 PAF1 PAFAH2 PAICS PAK4 PAK5 PALB2 PAM PAPOLG PAPSS2 PARG PARL PARP1 PARP11 PARP16 PARP2 PARPBP PARVB PAX3 PAXIP1 PBK PBLD PBX1 PBX3 PCBD1 PCBP4 PCCB PCDHB6 PCK2 PCLAF PCM1 PCMT1 PCNA PCNP PCNX1 PDCD5 PDE10A PDE1C PDGFA PDGFB PDIA2 PDIA3 PDLIM4 PDS5A PDSS1 PDXDC1 PDXK PDZD8 PEBP1 PELI1 PER3 PEX1 PEX16 PEX26 PEX3 PFAS PFDN5 PFKFB2 PFKL PFN1 PGAP2 PGK1 PGLS PGM1 PGRMC1 PHB1 PHC1 PHC3 PHF20 PHF20L1 PHF24 PHGDH PI3 PI4K2A PI4KA PIDD1 PIERCE1 PIEZO1 PIGQ PIGT PIK3C2B PIK3IP1 PIK3R4 PILRB PIN1 PINK1 PIP4K2B PIP5K1B PIR PISD PITPNB PITX1 PKP3 PLA2G4A PLA2G4C PLA2G6 PLA2R1 PLAAT1 PLBD1 PLCB1 PLCG1 PLCH2 PLEKHA6 PLEKHB1 PLEKHF1 PLEKHF2 PLEKHG3 PLEKHG6 PLEKHH3 PLEKHM1 PLEKHO1 PLEKHO2 PLK1 PLOD1 PLOD3 PLPPR2 PLPPR4 PLS1 PLSCR3 PLVAP PLXNA1 PLXNA2 PLXNB3 PMM2 PNISR PNMA2 PNP PNPLA4 PNPLA6 PNRC1 POFUT1 POGK POLD4 POLDIP3 POLE2 POLM POLR2C POLR2D POLR2F POLR2G POLR2I POLR2K POLR2L POLR3D POMP PON2 POP1 POP5 PPA2 PPIA PPIC PPIF PPIH PPIL2 PPOX PPP1R12A PPP1R12B PPP1R1A PPP1R37 PPP1R3A PPP1R7 PPP1R9A PPP2R1B PPP2R2A PPP2R3C PPP2R5A PPP3CB PPRC1 PRC1 PRCP PRDM1 PRDX1 PRDX3 PRDX4 PRELP PRIM1 PRIM2 PRKACB PRKAG1 PRKCD PRKCG PRKD2 PRKG1 PRKN PRKX PRLR PRMT1 PRMT5 PROM1 PRPF19 PRPF4 PRPF40A PRPF6 PRPS1 PRPS2 PRPSAP1 PRR3 PRR7 PRRG2 PRRX2 PRSS16 PRSS21 PRSS23 PRUNE1 PRUNE2 PSAT1 PSG2 PSIP1 PSKH1 PSMA3 PSMA4 PSMA7 PSMB3 PSMB4 PSMB6 PSMB8 PSMC2 PSMC3 PSMC4 PSMD1 PSMD10 PSMD13 PSMD14 PSMD3 PSMD8 PSME1 PSME2 PSME3 PSMG1 PSMG2 PSRC1 PSTPIP2 PTBP1 PTCH1 PTGDR PTGDS PTGES2 PTGES3 PTGIR PTK2 PTK7 PTMS PTOV1 PTP4A1 PTPN1 PTPN11 PTPN12 PTPRH PTPRK PTTG1 PUF60 PUM3 PUS7 PXMP2 PYCR1 PYCR3 PYGB PYGL QDPR QTRT2 R3HCC1L R3HDM2 RAB11FIP3 RAB11FIP5 RAB13 RAB32 RAB36 RAB3A RAB3B RAB4A RAB5A RAB5IF RAB6B RAB9A RABAC1 RAD21 RAD51AP1 RAD51C RAD54B RAE1 RAF1 RAI14 RALGDS RALY RAMP1 RAN RANBP6 RAP2B RAPGEF4 RAPGEFL1 RAPSN RASA3 RASAL1 RASAL2 RASL10A RASL11B RASL12 RASSF8 RB1 RBBP5 RBBP7 RBM14 RBM15 RBM25 RBM34 RBM8A RCAN1 RCC1L RCOR3 RDH11 REEP5 REL RELB REPIN1 REST RETREG2 RETSAT REXO4 RFC2 RFC3 RFC5 RFXANK RGCC RGP1 RGS10 RGS16 RGS4 RGS9 RHCE RHEB RHOQ RIBC2 RIF1 RIN3 RIOK2 RITA1 RLN2 RMDN3 RNASEH2A RND3 RNF10 RNF123 RNF125 RNF128 RNF167 RNF187 RNF19A RNF2 RNF40 RNF43 RNF44 RNF6 RNFT2 RNGTT RNMT RNPS1 ROGDI ROR2 RPA1 RPA4 RPGRIP1L RPH3AL RPIA RPL11 RPL12 RPL15 RPL17 RPL18 RPL19 RPL24 RPL26 RPL26L1 RPL27A RPL30 RPL32 RPL35 RPL36 RPL36AL RPL37A RPL5 RPL7A RPLP0 RPLP1 RPN1 RPP30 RPP40 RPRD2 RPS13 RPS15A RPS19 RPS2 RPS23 RPS24 RPS25 RPS27 RPS27A RPS3A RPS4X RPS4Y1 RPS6 RPS6KA2 RPS6KA3 RPS6KA6 RPSA RRAGA RRBP1 RREB1 RRM1 RRM2 RRP15 RRP1B RRP9 RSL1D1 RSL24D1 RSRC1 RTCB RTF2 RTN2 RUVBL1 RUVBL2 S100A11 S100A14 S100A6 SACS SAE1 SAMD4B SAMD9 SAP30 SAP30BP SBSPON SC5D SCAND1 SCARB1 SCARF1 SCG3 SCG5 SCGB1D2 SCN4A SCN7A SCNN1D SCP2 SCRN1 SCRN3 SCYL2 SDC1 SDC3 SDC4 SDF4 SDHAF1 SDHB SEC11A SEC13 SEC23A SEC23IP SEC61A1 SECISBP2L SEH1L SEMA3B SEMA4D SEMA6B SEMA6D SENP7 SERBP1 SERPINB13 SERPINB6 SERPINB7 SERTAD2 SESN1 SET SETD1A SEZ6L SF1 SF3A1 SF3A3 SF3B3 SF3B5 SFMBT1 SFPQ SFRP4 SFRP5 SGCG SGK2 SGPP1 SGSH SH2B2 SH2D2A SH2D4A SH3BGRL3 SHLD2 SHQ1 SIGLEC7 SIGLEC9 SIK3 SIKE1 SIPA1 SIVA1 SKA1 SKAP1 SKIC2 SKIC8 SKP1 SLC11A1 SLC12A2 SLC12A5 SLC12A7 SLC12A9 SLC13A3 SLC14A1 SLC14A2 SLC16A2 SLC16A3 SLC16A4 SLC19A2 SLC25A15 SLC25A4 SLC25A5 SLC25A6 SLC26A6 SLC28A3 SLC30A5 SLC30A9 SLC33A1 SLC35A1 SLC35B1 SLC35E3 SLC35F2 SLC35H1 SLC38A1 SLC38A10 SLC38A6 SLC39A4 SLC3A2 SLC41A3 SLC47A1 SLC4A3 SLC6A1 SLC6A13 SLC6A16 SLC6A8 SLC7A1 SLC7A11 SLC7A5 SLC7A7 SLC8A1 SLC9A5 SLIRP SLK SMAD2 SMAD9 SMAGP SMARCAL1 SMARCC1 SMARCD3 SMARCE1 SMC3 SMC4 SMC5 SMG7 SMG9 SMO SMOX SMS SMYD2 SMYD5 SNAP29 SNAPC1 SNCG SNF8 SNRPA1 SNRPB2 SNRPC SNRPD1 SNRPD2 SNRPE SNRPF SNRPG SNRPN SNX10 SNX17 SNX4 SNX6 SNX7 SOAT1 SOCS1 SOCS7 SOX3 SOX4 SPAG7 SPARC SPATA20 SPATS2 SPCS1 SPDL1 SPEN SPG21 SPHK2 SPN SPON2 SPR SPRY1 SPTAN1 SPTB SPTBN5 SPTLC1 SREBF2 SRM SRP54 SRPK2 SRPRB SRPX SRSF11 SRSF3 SRSF5 SRSF6 SS18L1 SSBP1 SSNA1 SSR1 SSR2 SSX7 ST18 ST7 ST8SIA3 ST8SIA5 STAMBP STAT2 STAT4 STEEP1 STK24 STK25 STMN1 STT3A STUB1 STX10 STX2 STX6 STXBP1 STXBP5L SUCLA2 SUCLG2 SUCO SULT1A2 SUOX SUPT16H SUPT7L SUPV3L1 SUSD4 SYBU SYF2 SYN1 SYNCRIP SYNJ2BP SYP SYPL1 SYT13 SYT5 SZRD1 TACC3 TACO1 TADA3 TAF11 TAF6 TAF6L TANC2 TAP2 TAS2R16 TASOR TASP1 TATDN2 TAX1BP3 TBC1D16 TBC1D19 TBC1D4 TBC1D5 TBCA TBCB TBCC TBCE TBL1X TBPL1 TBX6 TBXA2R TCEAL4 TCERG1 TCF7L1 TCIM TCIRG1 TCTA TDP1 TDP2 TEAD3 TECR TEF TEKT2 TENT4A TERF1 TES TESK1 TEX10 TEX261 TFAP2A TFB2M TFDP2 TFRC TGFA THAP11 THBS4 THEMIS2 THRA TIAL1 TIE1 TIMM13 TIMM23 TIMM44 TIMM9 TIMP1 TIMP4 TIPARP TIPIN TKT TLE1 TLK2 TLR3 TM2D1 TM4SF1 TM6SF1 TM9SF2 TM9SF3 TMC6 TMCO1 TMED1 TMED10 TMED3 TMEM100 TMEM106C TMEM109 TMEM126B TMEM127 TMEM135 TMEM14A TMEM164 TMEM177 TMEM185B TMEM223 TMEM231 TMEM254 TMEM255A TMEM35A TMEM45A TMEM50A TMEM8B TMEM97 TMF1 TMLHE TMPO TMX1 TMX2 TNC TNFRSF10B TNFRSF17 TNFRSF21 TNFRSF25 TNFRSF9 TNFSF12 TNFSF15 TNIP1 TNKS TNPO1 TOB2 TOE1 TOMM34 TOMM70 TOP2A TOP2B TOP3B TOPBP1 TOR1A TP53 TP73 TPI1 TPM1 TPMT TPPP TPST2 TPX2 TRA2A TRA2B TRAF2 TRAF3IP3 TRANK1 TRAP1 TRAPPC12 TRAPPC13 TRAPPC14 TRAPPC3 TRAPPC4 TRAPPC9 TRIAP1 TRIB3 TRIM13 TRIM3 TRIM62 TRIP13 TRIT1 TRO TROAP TRPC4 TRPM1 TRPM2 TRPM4 TRRAP TSEN34 TSLIG3A TSNAXIP1 TSPAN3 TSPAN4 TSPAN6 TSPAN7 TSPYL5 TSR1 TTC19 TTC23 TTC27 TTF2 TTI1 TTK TTLL3 TTLL5 TTLL7 TTYH1 TUBA1A TUBA4A TUBB TUBB3 TUBB6 TUBG1 TUBGCP4 TUFM TUT4 TVP23B TWF2 TXLNA TXN TXNDC9 TXNRD1 TYK2 TYMS TYRP1 UAP1 UAP1L1 UBA2 UBB UBE2A UBE2C UBE2H UBE2K UBE2M UBE2Q1 UBE2S UBE2V2 UBE2W UBE2Z UBE3C UBL4A UBR5 UBR7 UBTF UBXN1 UCP2 UEVLD UFC1 UFD1 UGDH ULK1 ULK2 UNC119B UNC13A UNC13B UNC45A UNC5B UNC5C UPP1 UQCR10 UQCRC1 UQCRFS1 URB2 USB1 USF2 USO1 USP1 USP10 USP13 USP20 USP22 USP27X USP3 USP39 USP4 USP48 USP49 USP5 USP6NL USP7 UTP11 UTP20 UXT VAMP5 VAMP8 VDAC1 VDAC2 VEGFA VGF VGLL3 VGLL4 VHL VILL VIM VIPAS39 VNN1 VPS13C VPS16 VPS26A VPS33A VPS41 VPS9D1 VRK1 VRK2 VSIG4 VSNL1 WASHC4 WASHC5 WDR1 WDR13 WDR18 WDR19 WDR3 WDR43 WDR46 WDR82 WDTC1 WEE1 WHR1 WHRN WNT7A WRAP73 WRN WSB2 WTAP WWC3 WWTR1 XAB2 XBP1 XPO7 XYLT2 YBX1 YEATS2 YIPF3 YKT6 YLPM1 YPEL1 YTHDC1 YTHDF2 YTHDF3 YWHAE YWHAZ ZBED1 ZBTB22 ZBTB24 ZBTB44 ZC3H15 ZC3H4 ZCCHC10 ZCWPW1 ZDHHC6 ZFAND1 ZFHX2 ZFP64 ZFPL1 ZFR2 ZFYVE26 ZKSCAN1 ZKSCAN4 ZKSCAN7 ZKSCAN8 ZMAT5 ZMIZ2 ZMPSTE24 ZMYM2 ZMYM4 ZMYND11 ZNF117 ZNF133 ZNF140 ZNF148 ZNF154 ZNF165 ZNF185 ZNF200 ZNF215 ZNF224 ZNF225 ZNF232 ZNF234 ZNF235 ZNF264 ZNF334 ZNF350 ZNF391 ZNF395 ZNF415 ZNF432 ZNF440 ZNF442 ZNF484 ZNF544 ZNF562 ZNF580 ZNF652 ZNF669 ZNF672 ZNF711 ZNF75D ZNF768 ZNF821 ZNHIT3 ZPR1 ZSCAN16 ZSCAN18 ZSCAN31 ZSWIM8 ZWINT
